Gene lists read by software from the paper's tables and supplementary files (Rummagene). Names were converted to human gene symbols, whatever the organism studied; row order is not kept.

Genes (17): STK11, MARS2, MTHFD2, NLRP1, MTA1, KLF6, JAK2, SELL, MTHFD1, KISS1, MTHFR, MMP7, KRAS, MMP2, MAPK8, MMP9, MDM2
Column: oncotarget-07-28448-s002.docx-0-ITF

Paper: PMC5053738
